Paper: PMC8511130
Gene lists read by software from the paper's tables and supplementary files (Rummagene). Names were converted to human gene symbols, whatever the organism studied; row order is not kept.

Column: v1.xml-Table_2-Gene-Human
Genes (8): MAP2 CHAT GAD1 FLT4 GAD2 NRP1 NRP2 BDNF
